Paper: PMC9563334 (part 1 of 3)
Gene lists read by software from the paper's tables and supplementary files (Rummagene). Names were converted to human gene symbols, whatever the organism studied; row order is not kept.

Column: Table_2.xlsx-Table-Genes_differentially_expressed_between_myocardial_and_peripheral_blood_B_cells_with_consistent_fold_change_direction_across_the_3_studied_datasets
Caption: 703 of these genes had matched fold changes across all the 3 datasets recorded (**Supplementary Table 2**)  Click here for additional data file
Genes (701): COX6A1 TSC22D1 RPS10 ID2 MAP3K8 GNL3 PTPRG SDC2 FILIP1 TAF10 CAMK1 LATS2 CCN1 RPL18 LDLRAD4 WIPF2 TIMP1 CENPQ CTSL MFSD1 TMOD3 KLF10 RNF149 TRPS1 STARD8 UBB LMNA RPS15A LAMA2 RPS23 MYO1E AHNAK BTG2 ADD3 EGFL7 MERTK GADD45B AVPI1 WSB1 KCTD12 RPL29 PLD3 SELL YWHAE CTBP2 CCNDBP1 PTRHD1 MYCBP ITGA6 KIF1B RNF141 HSPA4 GPX3 IL1B KLF4 NBL1 RHOB ARHGAP29 CD19 LBH ANO6 TNFRSF13B IVNS1ABP RPL27 SPIB PDCD2L IGFBP7 FSTL1 CDC73 ATP1B3 CLCN5 SSBP4 WNK1 RPL27A EMILIN2 CREG1 CD63 RPS27L C5AR1 PXK ATP13A3 MS4A1 FRMD4B CRIP2 MRPS30 METRNL PDLIM5 CHKA RPSA ARHGEF40 PHF20L1 RNF150 CTTNBP2NL PDK4 OSBPL1A RPL39 MBD4 RPL11 SCPEP1 ANXA3 PRNP MYL3 ADAMTS1 RPS7 SRSF7 VIM UBE2A MAP7D1 KMT2E RBPMS COX5A DNAJB1 C1QA JAM2 ZFHX3 GNG5 AMD1 PTPN6 PSMB9 TIFA DNAJC4 GTF2F2 EXT1 APOLD1 TCF7L2 HDDC2 PLTP CLK3 LAMP1 PLD4 RAC2 ACTC1 CXCL12 PTPRCAP CHD1 PMP22 SNX24 AFF1 IKZF1 AXL DBP BAIAP2 MGLL STAG1 SCN7A IKZF3 CPQ RPS19 DNAJC5 MGP ADAM15 MRPL40 CTNNAL1 CSK CCR6 RASAL2 RASSF1 FABP5 RAB20 FAM13A TYROBP RPL13 NIT2 EIF1 MB P2RY6 PSMB2 ACER3 PKD2 DEPDC5 FNIP2 MS4A7 RPL32 PGK1 NFIB ACADM PLBD2 LIME1 JUNB CMIP PER1 SH2B3 TDP2 VSIG4 CD72 BEND5 S100A16 PICALM HMGN1 GLTP PSD3 ESYT2 ARID5A RPL8 DDIT3 SNX2 RND3 TNFRSF1A STXBP6 NUCB2 HVCN1 F13A1 MAF PTEN YBX3 SNRPD2 CLEC14A VPREB3 TCN2 TGFBR1 RINL BGN PTN ZBTB16 COBLL1 ARRDC3 CKB CD74 ACADVL USP31 MYO1G TIMP3 DUSP28 ASPH FMNL2 HSPA1A NPC2 CANX REL WDFY3 PDIA6 RUSC2 COL6A2 GAB2 IL16 WWC2 GSN SMYD3 LAMB1 FAM174A GPR137B HSPA2 USP9X ISG20 CADM1 FAR2 TIMCC HSP90B1 HINT1 S1PR4 SSR3 NINJ1 BLOC1S2 HSPB1 JUND SLC39A8 DCN LONRF1 CTNNBIP1 HBEGF FERMT2 MECOM TMEM80 SOCS3 YDJC GPSM3 COL6A1 COL1A2 EMB SPARCL1 DCUN1D5 NOA1 PPM1K RIN2 NPDC1 GPR18 CCT8 TRIM59 CXXC5 ZMYND15 SPARC RBM8A CENPH WAS COL3A1 EIF5 TRAF1 FAM20A BIN1 SCIMP NUPR1 SDHAF1 SNRNP25 PLN BZW2 TIPARP RPS18 PAPSS2 CD163 FOXO3 SAP18 LRP1 TIMP2 MRPL15 EPB41L2 CRYAB RBMS3 PRMT1 DHRS3 PHLDA1 RP9 SERINC1 RPS8 CYSTM1 CCDC28B CHP1 GFOD1 SLC66A2 DDX5 CD52 APOD STAU1 TBC1D15 STAB1 LGMN FABP3 EPC1 SH3PXD2B MAP1LC3B MEF2C SHMT2 JUN CPNE8 IGFBP6 DSTN ARL13B SERP1 FOS MYL2 TNNI3 CLCF1 C1QB CAMSAP2 SOX18 SULF2 SND1 AOAH C3AR1 CNN2 TBXAS1 TANC2 SOCS6 GRK6 PSMB8 TNFRSF13C CD79A SLC25A3 UROS PLXDC2 SRGN TUBB2A MSR1 SORBS3 STAP1 PAK1 AGL ZC3HAV1 GABARAPL2 RPL4 TFE3 NDRG2 APOE MTHFR FABP4 ITGA9 B2M CTNNA1 PTGDS PPA1 LYVE1 CAV1 MAP1B CTSB CNBP IER3 RPL34 HNRNPC CD22 LTB EEPD1 RPA2 RPLP1 EMCN DDOST TMEM154 TSTD1 COL4A2 CD79B WWTR1 GBE1 RHOBTB2 GAS6 RPS14 ZSWIM6 WBP4 TPM4 CDKN2D THBD TRADD DUSP16 CXCL2 LPL RBM39 RO60 GM2A HHEX RPS12 ERP29 TGFBI PRKCI VEGFA SIT1 CRISPLD2 SPRED2 AIDA ROCK1 DAPK1 RPL37 EXOC6B WEE1 IER5L PABPC1 RPS26 CLK1 CXCL16 BTLA ZDHHC21 RPL10A STARD13 CD40 PDGFRB CDCA7L NLRP3 RPS4X ZFAND5 EEF1A1 GSTO1 FAM20C ZBTB18 SIGLEC1 PLSCR1 CCDC117 GADD45A CDC50A RRBP1 TNS1 PREX2 PALD1 EMP2 INPP4A PTX3 IGF1 CD9 EIF3F TCF7L1 DUSP1 GADD45G PARP1 MYD88 CCL5 IFITM2 ATRN SMAD7 KLF13 CSF1R FOSL2 CDKN1B TNFAIP8 SLCO2B1 RASGRP2 TERF2IP SP110 CD200 ORAI2 KIF13B TNNT2 APBB2 IL6ST CUTA RPL18A ITPRID2 GTF3A RUVBL1 MAST2 GLIPR2 GHITM CR2 PCBP2 MFGE8 TSTD3P UCP2 TXNDC16 PDPK1 TJP1 GPATCH11 NFIL3 ITGA4 SH3BP5 SERPINF1 NUDT4 HOOK3 CD34 RAB1A SASH1 NAALADL2 HNRNPLL MSRB3 ABLIM3 TCEANC2 RHOC NAV1 RWDD3 PTGER2 SLC20A2 CD14 PLAUR CYB561A3 EMP1 HSPA1B FOSB GNG12 CDKN1C LIMD2 MAFB TM4SF1 TRAPPC6A FTH1 ATP8B4 DNAJB4 FIBP ENSA SRSF10 LSM7 MPDZ ZDHHC24 CORO1A CD37 FCRL1 ITGAV BAIAP2L1 SASH3 RPS3 FAM133B YBEY EFNB2 COL4A1 CPED1 TMTC1 RPS27 LY86 SLCO4A1 C1QC EIF4H HMOX1 RPL19 CCL3 LRPAP1 PDE8A NFE2L2 CDC42EP4 CABLES1 RANGRF SERPINH1 PRDM2 PAM FCHO2 ARHGDIB IPO7 ATP1A2 MRPS17 EHD4 FKBP5 FNBP4 EIF2B5 SMTN SULT1A1 KCNA3 RPL12 PLK2 BCL11A ALKBH7 KIF20B TXNDC5 RDX HSP90AB1 RAPH1 CEP57 CD93 PAX5 ATP2B1 NHERF2 USP53 TREML2 SAP30 PID1 PXN BCDIN3D DIAPH1 STXBP1 DUSP3 CAPZA2 GRB10 GABARAPL1 DTX1 HSPD1 GAPT LIMCH1 CPEB4 ID1 DUSP5 MYADM EIF3H TMBIM6 TMEM88 YTHDF2 SCAMP2 QPCT NRP1 MAPK6 TMED9 RBM3 TMED8 IL1R1 ETS2 SGK1 SERINC3 TCTN1 ATP2A2 SERTAD1 GLUL ATP1A1 IQGAP2 HSPA8 RPL28 ARHGAP31 KIF5B B4GALT5 DLC1 GTF2H3 SLC50A1 CTTN PON2 PAFAH1B2 MAN1B1 ADM MRC1 LTC4S FOXN3 GNL2 H3-3B CPNE5 EPAS1 IL10 ADAM9 RPS5 CASS4 THBS1 DDX55 CLEC10A ME1 DNM1 SERPING1 DYNC1H1 CDKN1A SLC1A3 BCL7A S100A6 NAMPT DST RPS27A ATF3 GUCD1 LRIF1 RICTOR RPS16 GOSR1 SERPINE1 BROX DOCK1 EGR1 ELN RAD51D BCAM ORMDL3 ANPEP AHR OSMR RPL30 FN1 FMO2 RAB7B

Column: Table_2.xlsx-Table-Unnamed_1
Caption: 703 of these genes had matched fold changes across all the 3 datasets recorded (**Supplementary Table 2**)  Click here for additional data file
Genes (696): SOX18 EMB GADD45G EIF3F CLK3 ADAM9 MFSD1 KLF4 HSPA8 PPA1 BIN1 OSBPL1A YTHDF2 EIF3H UROS CD163 PLXDC2 CD79A CPNE8 EIF1 HSPD1 WAS CPNE5 GM2A RPS14 IL1R1 CHKA SNRPD2 CHP1 EEF1A1 DST PLBD2 CENPH ATP2B1 GRK6 SLC50A1 ESYT2 PON2 ERP29 CANX CLK1 RAD51D KCTD12 YDJC GAPT CLEC10A IQGAP2 SERPINF1 FAM13A ITGA6 ZFHX3 HINT1 ETS2 KLF13 SIT1 SCN7A TCTN1 BLOC1S2 AMD1 MS4A7 CR2 DIAPH1 NFIB COBLL1 TSC22D1 NFE2L2 SOCS3 CD22 IPO7 SLCO4A1 CDC73 VIM APOD ANXA3 SH3BP5 CRIP2 PLD4 ADAMTS1 ORMDL3 ADD3 DNAJB1 BCAM MRPL40 PTRHD1 RPS19 BGN PRNP CORO1A GPR18 WWC2 MSR1 GUCD1 CAPZA2 DNAJB4 CREG1 ADM MAP7D1 GNL2 MAFB MSRB3 YBEY NUPR1 PLK2 CDC50A INPP4A CXCL2 ATP13A3 RASAL2 KMT2E NAMPT CTBP2 DUSP5 KCNA3 FOXN3 RAB20 IFITM2 FOXO3 FNBP4 CDCA7L SLC25A3 C1QB ABLIM3 ZDHHC24 GNL3 CTTNBP2NL PTPN6 WDFY3 ELN SPARC MRPL15 CXXC5 CLCF1 SCIMP IL16 RPS27 RIN2 PICALM SMAD7 P2RY6 MAP1B BAIAP2L1 SERPINE1 CCR6 NPC2 ROCK1 ITGAV RPL27A RPL12 EMILIN2 SLCO2B1 PREX2 EXT1 STARD8 PAM TM4SF1 BCL7A MRC1 HBEGF HNRNPLL C5AR1 ITGA4 MYCBP TIMCC PDLIM5 TUBB2A CDKN1A FAM174A RBM39 RPSA ACADVL HSPB1 MAST2 CLEC14A AHR DDX55 RBM8A ADAM15 BROX CRYAB COL1A2 EIF4H S1PR4 BCL11A VPREB3 ORAI2 CDKN1C CTSB USP31 RPS18 CEP57 RBM3 GPATCH11 PSD3 B2M DDIT3 ZBTB18 NAV1 PXK RPL29 HSP90AB1 RPS10 RPLP1 EIF2B5 TNFRSF1A GSTO1 MAP1LC3B IKZF3 GADD45B VSIG4 PDCD2L RPL32 NIT2 MAN1B1 APOE ARHGAP29 RPS4X ARRDC3 MYL3 FCRL1 MGP SDC2 GNG12 IL10 AIDA SERPINH1 MGLL PRKCI YWHAE MBD4 LATS2 PDE8A SOCS6 NDRG2 FERMT2 TXNDC5 S100A16 STAB1 FIBP RINL LGMN LMNA SASH1 CD79B COX5A SCPEP1 COL4A2 RUSC2 CCNDBP1 TMEM80 PABPC1 DSTN DUSP28 ARL13B EGR1 ATP1A1 PTX3 KIF13B LRPAP1 SULT1A1 IVNS1ABP RRBP1 FNIP2 RHOBTB2 TRIM59 ACADM GLIPR2 RHOC RPS26 MAPK6 CD34 PMP22 FAR2 IER5L BTLA QPCT GPX3 FILIP1 TSTD3P AHNAK RPL13 WSB1 RPS27L SERTAD1 STXBP6 RAB1A TCF7L1 CHD1 PALD1 MB PDGFRB AXL FAM20A EIF5 JUNB WWTR1 NLRP3 NAALADL2 PSMB9 SERPING1 RPS15A CSF1R CNBP CMIP RPS27A SSR3 METRNL DAPK1 DUSP16 EXOC6B JUND F13A1 TRAPPC6A ZBTB16 DEPDC5 NRP1 ID1 CCT8 ATP1B3 RPL4 RBMS3 RPL10A CLCN5 DUSP3 CD40 PDPK1 TANC2 IGFBP7 DTX1 RWDD3 SASH3 IL6ST CD9 CD74 ARHGDIB GBE1 CAV1 MAP3K8 H3-3B SLC20A2 CPQ NINJ1 TMOD3 PAK1 LYVE1 CD37 CADM1 DUSP1 MERTK FABP3 ID2 RND3 DLC1 TREML2 ATP8B4 AFF1 MFGE8 IKZF1 LDLRAD4 RNF149 PDIA6 MPDZ NHERF2 FMO2 MYD88 HOOK3 RICTOR ZMYND15 COL4A1 ANO6 BAIAP2 RPS7 GAS6 FOSL2 GPSM3 MS4A1 CAMSAP2 DYNC1H1 CDKN2D RPL37 CD52 NOA1 TYROBP GRB10 SLC1A3 ENSA CXCL12 ZC3HAV1 JAM2 UBE2A LPL DDX5 RPL18A PHF20L1 S100A6 EMP1 CD19 SMTN TBC1D15 SAP18 SERP1 HSPA1B PCBP2 RPS8 TNNI3 CD72 SRSF7 TMEM88 RAPH1 EMCN CRISPLD2 ACER3 RPL19 RPL8 GLTP TIMP1 DNAJC5 SDHAF1 HSP90B1 DNAJC4 SSBP4 ARHGEF40 MTHFR APBB2 SIGLEC1 COL6A1 CDKN1B TRAF1 CABLES1 CCL3 KIF20B PLAUR ARID5A DBP DCUN1D5 LAMA2 TCN2 APOLD1 PHLDA1 TMBIM6 EPAS1 GLUL CUTA GSN HMOX1 TBXAS1 SCAMP2 MAF FABP5 PXN CPED1 GPR137B SMYD3 LTB TNFRSF13C CD63 LSM7 GADD45A KIF1B TIFA STAG1 GTF2F2 HSPA1A FMNL2 CPEB4 RNF150 RPS5 SULF2 STAP1 TMED8 TNFAIP8 ZDHHC21 LAMB1 TMED9 PTPRG SPRED2 TIPARP COL6A2 CTTN EEPD1 TIMP3 SH3PXD2B C1QA WEE1 COX6A1 CCDC28B ATRN ATF3 CENPQ PLD3 SP110 MYO1E JUN CDC42EP4 CTNNBIP1 PID1 PAPSS2 FN1 ITGA9 BZW2 ZSWIM6 THBS1 WBP4 COL3A1 EMP2 NUDT4 LRP1 HVCN1 HMGN1 SNX2 CYB561A3 HSPA4 MRPS17 VEGFA UBB USP53 RPL28 RPL39 THBD SORBS3 CD93 TMEM154 PARP1 EPC1 PLTP GTF3A GABARAPL1 TIMP2 CNN2 PTGDS SHMT2 CAMK1 TCEANC2 SND1 RPL27 TDP2 KLF10 SERINC1 TJP1 ALKBH7 STXBP1 DDOST SNX24 LBH NFIL3 SNRNP25 TXNDC16 LAMP1 RPL30 NUCB2 RP9 PAX5 RANGRF AVPI1 ARHGAP31 TNFRSF13B TGFBR1 FRMD4B PER1 PLSCR1 CXCL16 B4GALT5 FTH1 DCN PKD2 FAM20C PSMB8 CTSL TCF7L2 LRIF1 AGL TERF2IP CSK TPM4 WIPF2 HSPA2 IL1B ME1 LIMCH1 PLN IGFBP6 STARD13 FSTL1 C1QC RPS16 TGFBI PTN PDK4 YBX3 CD200 TRPS1 CTNNA1 PAFAH1B2 MRPS30 LIMD2 BTG2 SH2B3 PTGER2 RPA2 PTEN EHD4 PSMB2 OSMR ASPH CCDC117 TFE3 GABARAPL2 BEND5 LIME1 RHOB RDX LY86 GFOD1 GOSR1 RPL11 SRGN SPIB ATP1A2 TAF10 REL RBPMS WNK1 KIF5B LTC4S ISG20 MEF2C MYADM C3AR1 CTNNAL1 FOSB DNM1 EGFL7 RPS12 DOCK1 MYO1G RAB7B EFNB2 RAC2 FCHO2 BCDIN3D HDDC2 MYL2 GAB2 CYSTM1 TSTD1 CASS4 RPS3 EPB41L2 SAP30 PGK1 TRADD SERINC3 TNNT2 RNF141 PRDM2 CD14 ACTC1 IGF1 CKB RUVBL1 TNS1 SELL PRMT1 NPDC1 STAU1 SLC39A8 RPL18 PPM1K RASGRP2 ATP2A2 UCP2 FKBP5 MECOM RPS23 PTPRCAP GTF2H3 ZFAND5 AOAH IER3 HNRNPC SPARCL1 FOS GHITM RASSF1 FAM133B USP9X SRSF10 GNG5 DHRS3 LONRF1 FABP4 ANPEP CCL5 SGK1 RPL34 HHEX TMTC1

Column: Table_2.xlsx-Table-Unnamed_2
Caption: 703 of these genes had matched fold changes across all the 3 datasets recorded (**Supplementary Table 2**)  Click here for additional data file
Genes (696): DDX5 C5AR1 STARD8 RPS18 CTBP2 SGK1 RPL18A ORAI2 RPL18 FERMT2 ATP1B3 SHMT2 TNFRSF13C BGN SMYD3 CCDC117 PAK1 C1QB FIBP TFE3 PDGFRB CTSB JUNB RASAL2 DUSP28 SCN7A MRPL15 PMP22 RPL27A RPS5 IKZF3 HNRNPC B2M P2RY6 RBMS3 EIF3H HHEX TIPARP CREG1 COX6A1 RNF149 BAIAP2L1 CD34 CPED1 RWDD3 SERPINE1 SLC25A3 PAX5 HSPA2 IPO7 CCR6 MRPS30 RPL34 GLIPR2 PALD1 ARHGAP31 ID1 RANGRF DCN BZW2 RPL13 NLRP3 PARP1 CTNNAL1 GNG5 WDFY3 PLAUR MYO1G EIF5 GADD45A ACER3 TRPS1 GRB10 TREML2 TIFA GHITM EIF4H YBX3 SCAMP2 ADD3 MAF MYADM TAF10 SULF2 FCHO2 MECOM RINL CD19 EMCN CTSL RAB1A MEF2C PTN SLC1A3 LIMD2 MERTK RUVBL1 ZFAND5 TERF2IP ZFHX3 DUSP1 FAR2 CORO1A NDRG2 RDX STARD13 GUCD1 APOLD1 SPIB MRC1 CDC42EP4 BCL7A FTH1 STXBP1 PTRHD1 CLK3 TRAPPC6A TNFRSF1A BCL11A FCRL1 GLTP SLCO4A1 IGF1 DHRS3 USP31 DCUN1D5 PLD3 NHERF2 RPS14 STXBP6 BTG2 NRP1 CMIP MRPS17 IER5L LAMP1 EMB CSK PXK FABP5 PDIA6 NUPR1 DLC1 TRIM59 PDK4 ANPEP PHF20L1 EIF2B5 AGL SPRED2 PKD2 CCNDBP1 EPC1 ADM CCDC28B RPLP1 CYB561A3 CD74 COL6A2 HMOX1 APBB2 CDKN2D NFIL3 ATP13A3 PSMB8 HDDC2 S100A16 NINJ1 HSPD1 CTNNA1 HMGN1 CENPH EGR1 FABP4 ERP29 RP9 GTF3A FAM133B TGFBI ORMDL3 PGK1 FOS ATP2A2 SULT1A1 COL3A1 RAD51D FAM20C RPA2 ME1 PON2 PSMB9 THBS1 ARHGAP29 SLC50A1 PLSCR1 RNF141 TMED8 RPL39 TGFBR1 MS4A1 TIMP3 RPL4 EEPD1 MGLL EXT1 LATS2 IL16 PSMB2 GAPT CABLES1 CNBP PRMT1 PLN ACADVL SLC39A8 HSPB1 ATP1A2 AXL CD52 PABPC1 LPL CHP1 PCBP2 CHKA SSR3 ANXA3 COBLL1 COX5A CHD1 RPS27L PTGER2 PRKCI HVCN1 DDOST LGMN TMEM80 IGFBP7 GRK6 RBM8A SASH3 RPL30 SH2B3 DUSP5 RPSA HSP90AB1 PREX2 EMP2 S100A6 KIF20B TDP2 AIDA SOX18 ALKBH7 SNRNP25 IL6ST DDX55 HSPA1A LONRF1 AMD1 ZSWIM6 HSP90B1 MAP1B DEPDC5 HINT1 BEND5 CPEB4 CTNNBIP1 MAP7D1 RPS8 PID1 SERTAD1 C1QC RAPH1 NUDT4 SH3PXD2B RRBP1 PHLDA1 TMTC1 CD79B GPR137B ATP2B1 FABP3 UBB NIT2 ZMYND15 HOOK3 SERPINH1 RAB7B SIT1 OSMR IVNS1ABP ATRN S1PR4 PAPSS2 EEF1A1 SLCO2B1 ZBTB16 SP110 TJP1 LBH RPS26 GPSM3 LMNA VEGFA RHOB CUTA CAPZA2 RPS16 SPARC MFSD1 PLBD2 DAPK1 PAM GABARAPL1 MSRB3 RAC2 RIN2 ISG20 PTEN CADM1 VSIG4 TRAF1 DYNC1H1 FOSL2 RPS15A BTLA LRIF1 GSN COL1A2 TSC22D1 KIF13B PAFAH1B2 CD22 RND3 BIN1 BLOC1S2 EPAS1 PTX3 MYO1E LTC4S MTHFR GADD45G CNN2 CLCF1 OSBPL1A CD37 CLK1 PDE8A GTF2F2 ESYT2 FOXO3 ADAM9 DDIT3 DNAJB1 LDLRAD4 SPARCL1 JUND ADAMTS1 RBM3 YWHAE PRNP ELN SRGN SOCS6 SERINC1 TNNT2 PER1 ACTC1 TNS1 CEP57 LTB DNAJB4 SND1 SIGLEC1 AHR RPL12 CDKN1B FAM20A SNRPD2 ITGA6 APOE WSB1 EIF1 MYD88 TRADD CANX SAP18 PTPRG CTTN GM2A DIAPH1 COL4A1 SCIMP CD40 MB EFNB2 GOSR1 ZDHHC24 ENSA RAB20 JUN TNNI3 CD72 FILIP1 CD200 GFOD1 WIPF2 CDC50A SERINC3 GADD45B NPDC1 SRSF7 CD9 WNK1 TXNDC5 CPNE8 MYL3 RPL10A FNBP4 ITGA4 SERPINF1 TIMP1 CRIP2 IER3 TM4SF1 RPS3 DNAJC4 TCEANC2 SASH1 ATF3 CXXC5 HSPA8 MPDZ ACADM ANO6 BAIAP2 WEE1 TANC2 ZC3HAV1 YDJC ARL13B CDKN1C STAB1 PDCD2L FRMD4B CD163 TMEM88 MS4A7 FOXN3 PSD3 GSTO1 CPNE5 STAU1 PPM1K RPL28 JAM2 TMEM154 KLF10 GNL3 IFITM2 SMAD7 EIF3F KCNA3 APOD B4GALT5 MRPL40 EPB41L2 USP9X RICTOR NFE2L2 COL4A2 CRYAB CCL5 CKB LIMCH1 RPS27A ATP8B4 ARRDC3 FOSB TBXAS1 MSR1 DBP THBD PDLIM5 CD79A NFIB GPX3 CDC73 PTPRCAP RASSF1 CCT8 HNRNPLL FMO2 DSTN RPL32 GPR18 USP53 DTX1 SSBP4 CSF1R FKBP5 COL6A1 UBE2A TMBIM6 MAST2 RPL27 WAS HBEGF ASPH RPL11 BCDIN3D CD63 UCP2 NUCB2 RASGRP2 TCN2 AFF1 NAV1 SNX24 RNF150 TYROBP F13A1 SORBS3 ARHGEF40 RPL19 TPM4 TNFAIP8 CXCL2 FNIP2 RBPMS RBM39 YBEY C3AR1 CRISPLD2 IL1B STAG1 FAM13A GAS6 IL1R1 PLD4 TSTD3P SDC2 EHD4 GBE1 DUSP3 CLEC14A TSTD1 PLK2 DUSP16 FN1 CD14 ABLIM3 SH3BP5 ARHGDIB IGFBP6 CAMK1 ADAM15 RPS10 PTPN6 INPP4A CR2 RHOC TMED9 CDCA7L PTGDS SAP30 SERP1 SLC20A2 CXCL16 IKZF1 MAN1B1 PLTP ZBTB18 MFGE8 AVPI1 SERPING1 RPS12 VPREB3 ZDHHC21 BROX EMILIN2 MAP1LC3B SMTN MAP3K8 KCTD12 RHOBTB2 DNM1 MGP NBL1 RPL37 SCPEP1 WWTR1 LYVE1 EGFL7 CPQ CLEC10A CYSTM1 CXCL12 YTHDF2 ID2 MYL2 FAM174A ATP1A1 PXN PDPK1 RPS4X FMNL2 DOCK1 AHNAK DST CAV1 CLCN5 CAMSAP2 HSPA1B SOCS3 ETS2 RPS23 RPS19 NOA1 C1QA METRNL LAMA2 RPS7 TCF7L1 TMOD3 TUBB2A CD93 NAALADL2 CENPQ GLUL CTTNBP2NL GNG12 EMP1 KLF4 ROCK1 PLXDC2 WBP4 LIME1 EXOC6B CDKN1A HSPA4 ITGAV UROS RPL29 AOAH WWC2 TNFRSF13B MBD4 CCL3 CASS4 RPL8 SRSF10 GTF2H3 PICALM TBC1D15 PRDM2 IQGAP2 MAPK6 SDHAF1 DNAJC5 LY86 LAMB1 STAP1 LRPAP1 GABARAPL2 NAMPT IL10 TIMCC KLF13 TXNDC16 KIF5B FSTL1 ITGA9 RPS27 KMT2E QPCT MAFB TIMP2 BCAM REL LRP1 SELL MYCBP RUSC2 NPC2 ARID5A GAB2 LSM7 SNX2 PPA1 TCTN1 VIM KIF1B TCF7L2 GPATCH11 GNL2
